Paper: PMC7141245
Source: Rummagene, which extracts columns of genes from supplementary tables. Genes are given as human symbols even where the study used another organism, and not in the table's order.

Column: fimmu-11-00464.nxml--Protein
Caption: the linear range of the assay, limits of detection and between-run and between-day variation (**Table 7**)  Immuno-SRM analytical validation at FHCRC including lower limits of quantification (LLOQ), Upper limit of detection (ULOD), and Intra- and Inter-assay Co-efficients of Variation (CV)WASPBTKADADOCK8CD42CD56
Genes (5): ADA, BTK, DOCK8, NCAM1, WAS

Column: fimmu-11-00464.nxml--Gene
Genes (5): ADA, BTK, CYBB, DOCK8, WAS
